Paper: PMC9309801
Source: Rummagene, which extracts columns of genes from supplementary tables. Genes are given as human symbols even where the study used another organism, and not in the table's order.

Column: bvac106.nxml--Gene
Caption: are potentially associated with the phenotype in 10 out of 53 cases (18.8%) (see **Table 4**)  Rare genetic variants identified by HTS in 10 PCOS patientsLMNAFSHRPIK3R1GATA4NR5A1DLK1INSRBMP15
Genes (8): BMP15 PIK3R1 DLK1 FSHR INSR LMNA NR5A1 GATA4
